Paper: PMC8333363
Gene lists read by software from the paper's tables and supplementary files (Rummagene). Names were converted to human gene symbols, whatever the organism studied; row order is not kept.

Column: 41598_2021_95064_MOESM6_ESM.xlsx-Sheet1-Significantly_upregulated_genes_specific_to_iBAT_macrophages_signature
Caption: 5 out of 6 comparisons that were associated with iBAT-MPs (Fig. 1B, Supplemental Table **S2**)  Supplementary Information 6
Genes (570): DOK2 GPR155 CKM PRXL2B CST3 ARGLU1 STK17B ZC3H7A NKTR CALM2 TNIP3 TIMD4 ALS2CL TBK1 CORO2B TUBA1A ARHGEF3 RBM33 COLEC12 SRSF2 BCL3 HSPA8 KIFC3 GPBP1L1 VKORC1 LAMP2 FABP4 INMT TUBGCP3 RNF167 FAM43A TRPM4 PDRG1 ARL8A TSC22D3 PF4 ADGRG1 IMPACT ST6GAL1 CAPN2 ZAP70 GYPC CCDC47 RAB8B GAS6 DDX3Y CAV2 ACTA1 IGF1 TCEAL8 MTMR12 JMJD6 SMG1 SREK1 F13A1 VWA5A RCN2 LILRB4 GPRC5B ARMC8 EXOSC8 SNX8 DHRS3 ADAMTSL5 TMEM141 MKNK1 OAT SLC28A2 MTSS1 TPCN2 PLXNC1 SLC23A2 RBPJ OGT SAMD4A EMP1 AOAH CERT1 ERLIN1 MARCKSL1 SEMA4A STIP1 PANK4 MON2 USP48 DIRAS2 ADCK5 LAPTM4A DNM1 TDRD7 FOLR2 DYNC1LI2 CFB HPS5 MFSD1 STAB1 EPS8 STX4 SLC6A6 EDNRB TRAPPC6B SSR3 THY1 PICALM GZMB SELENBP1 NUPR1 HMGN1 DNAJA1 CCL7 LIFR PRCP MRFAP1 PDXK SLCO2B1 HSP90B1 CD36 EIF1 PYROXD2 SH3BGRL3 CCL24 CCNT2 MAP3K8 ZSCAN26 DGKD TNIP2 CFP ZFP36L2 FCGRT PLXND1 FRMD6 RTL5 SCD KPNA4 JDP2 CHMP5 CMTM3 SMPDL3B ELAVL1 OGA LIMS2 MTX3 CBX7 SERINC3 DMAC1 SRGAP2 ANXA5 IAH1 CCDC106 GRAMD1A CANX FGD6 PRPF38B APP TRPV4 TBC1D4 ACRBP ANKRD10 KRT10 PLEKHG5 HNRNPM FCGR2B SBF2 TUBB2A MORC3 FCHSD2 STARD8 PIK3C2A SLC13A3 SNX6 B3GALNT2 SIK1 TMOD1 PGAP6 FOXRED2 SGCE NFXL1 DCLRE1C PPP1R12C MCOLN1 PLEKHA1 SDF2L1 TUT7 SLC71A1 SEPTIN8 H2AC25 PRKAR2B CD40 TBC1D14 NRP1 SIRAL2 SESTD1 RNASE4 CLK1 PIGZ RCN3 ABCA9 IDS MAN1C1 NSMF CTSB RAP1B ST13 NISCH SERPINB8 GOT1 LYVE1 DAPK1 PARP14 CHST7 RBM5 PRUNE2 INTS6L SETD2 CD163 CCL8 TM6SF1 CHP2 MMP9 OSGEP FGFR1 NENF ADAM9 TRIM3 B4GALT5 CREBZF SRP14 CRIP1 CXCL9 CNTRL CNRIP1 SAV1 LY6E PITHD1 PRKCH DDX17 C1QTNF1 SEPTIN7 GGA3 HMGB2 SORBS3 ARHGAP26 PLD2 MAMDC2 GRAMD2B NRP2 ADGRE1 CHORDC1 MYO5A WWP1 RNF145 KMT5C MAPK8IP3 GUSB ST6GALNAC6 FUBP3 CSDE1 RNF150 SRSF11 HNRNPK SFXN3 ARHGAP10 CD302 CLEC3B CTSL MACROH2A1 PTPRA NT5C2 SRSF5 MYOF TRAPPC8 DUSP3 TMCC2 CYP27A1 TTC3 MTM1 BMAL1 VPS29 IGFBP4 PRG4 GPT2 C5AR1 GPR160 WHR1 HSPA1B ZFP36L1 WSB1 PSD3 TUBB6 TBC1D2B GBP4 CCNL1 SFT2D1 HSBP1 BCL10 FNBP4 GPRC5C FGD2 CCL5 SGPP1 RHBDF1 ACTR2 LMO2 TRIM47 ALDH7A1 ALOX5 CCN1 GUK1 AHNAK GGH CD300LD AGRN SLC25A37 SYNCRIP RASGRP4 C4B CLEC10A BRD2 FNBP1L ADRB2 NRDC MYL12A TIMP2 PNN WTIP TTC5 RASSF2 ATF4 PDGFC TANK REPS2 APLP2 ZDHHC17 USP24 SFT2D2 CD27 IQCK CEBPB DCTN2 TUBA1B SKAP1 TMED9 NPR1 SLC12A7 EPS15 PLA2G2D UGCG ATF5 STXBP6 TMEM106A PTK2 A4GALT NLRC5 CRACR2B APOE AP2A2 FXYD2 B4GALT6 YTHDC1 TNFSF12 TNNT3 SRSF6 ASGR2 SLC12A6 REM1 VPS9D1 RTN4 CD8A SRGN ANKRD16 HDGFL3 ITSN1 CFH BTNL2 SLC38A6 DSE CTSA RHOJ CYB5A CREM EIF4A2 PCMTD2 CCNL2 STX16 STOML1 MAOA ENPEP INAFM1 LAT B3GALNT1 HERC4 KBTBD11 RCBTB1 PER1 GFRA2 RASSF1 MITF IL15 RAB18 TCN2 DDX5 CLEC2D ANKS3 ARRDC3 ARAP1 DALRD3 SLTM ADAM15 TSPAN3 SELENOP EWSR1 BIRC3 RAB11FIP5 AFF3 FAM174A GLIS2 CDC42SE2 GNPTG DENND5A RAC3 RGL1 VAMP3 BST1 SCP2 PRIMA1 MTHFR CPQ LAMP1 NFKBID LATS2 TBX6 CLK4 KCTD2 MX1 TRAFD1 RELL1 CD63 NAAA TIAL1 DAGLB HNRNPH3 CASS4 TXNIP TSLP SYNE2 SULT1A1 HNRNPDL RASA4 RABGGTB SCPEP1 GRINA ITM2B ANGPTL4 UBP1 HTATIP2 NKG7 IP6K1 RGL2 HSPA1A OARD1 TNNC2 STARD3NL PLK2 GABBR1 SOD2 ASAH1 ADAM33 P2RX4 CEP43 FNDC4 SLC38A2 CAVIN1 MORF4L1 HNRNPH1 GDI1 CD8B WDR13 CHKB BLNK IL2RB UNC93B1 NCAPD3 ELAVL4 TSTD2 THBD CLTC DPT SAMD9L HEXA CD3E C2 PIKFYVE ATXN7L1 MEDAG SETD7 PNISR EID1 EFHD1 IL33R NT5DC2 CXCL2 ADCY7 AKAP8 ZEB2 CMTM6 OAS2 DHX9 DAB2 CD68 PEPD PTTG1IP INPP4A ATP6V0D2 ARRDC2 GOLPH3 GALC KIDINS220 CXCL12 ACBD5 FAM193B SPG21 OSBPL9 ETS2 LPAR1 STIM2 TGFBR2 HNRNPA2B1 ARHGEF10 PLTP TRIM25 HEXD SNX2 NXF1 RUFY2 HMOX1 TPPP3 CMA1 WDR91 TSPAN17 SLC10A6 CYTH1 UNKL MAP3K6 RAD51B DNASE1L1 SLC8B1 EEIG2 ABCC1 NCBP2 CPNE2 TRPM7 DDX60 PID1 FAM168B BST2 TNFRSF25 CHD2 SFI1 SH3BGRL SIGLEC1 USP34 SLC25A3 SLC14A1 EGR2 PAXBP1 PHYHD1 MRC1 PTBP2 SMIM11 FAM76B

Column: 41598_2021_95064_MOESM7_ESM.xlsx-Sheet1-Significantly_downregulated_genes_specific_to_iBAT_macrophages_signature
Caption: 5 out of 6 comparisons that were associated with iBAT-MPs (Fig. 1B, Supplemental Table S2–**S3**)  Supplementary Information 7
Genes (347): RILPL1 ENO1 ETFB RAPGEF1 LRRC75A TNRC6C MLEC TOR4A RAB32 COTL1 MRPL12 DKC1 ABR SLC26A2 CAPN12 NLRX1 ECE2 RXRB TPGS1 RAB14 SMIM12 LRCH4 H6PD CD24 SELENOS CALHM6 SLC27A4 PYCARD UBE2R2 NFKBIL1 GLG1 STK10 SLC38A1 ZBTB7A BAK1 RPL11 VASN NIFK PTGES2 IGSF6 PTBP1 EEF1B2 NFIC DOCK5 PEX16 TMEM51 GYG1 CBFA2T3 ITGB3 H2AC15 EIF4EBP2 COX10 PIGT SNW1 MAML3 CEACAM1 SPNS3 CDC42EP4 MPEG1 HHEX FADD PHOSPHO1 ABCF2 PPP6R1 LMO4 PPIF TGFB1 MRTO4 FIZ1 CLPTM1 CSF2RB CDC25A RPL26 RPP25L RNF168 TXNDC9 RPLP2 FOXP4 BNIP3L GAPDH HES1 IRF2BP1 ARL4C RPS6KA1 TNFAIP2 RNF187 SRM HLX CMIP ITPR3 NCDN PFKL MRPS34 LAPTM5 IRF8 NMT1 LFNG ARID1A NAA20 XBP1 KDM5C BTBD9 SMYD4 ATG13 EIF2AK1 MAP3K3 SGSH RPIA PUF60 OTUB1 CKAP4 CCNI VPS37B UBXN1 RAB27A RPS24 PIGR SNX17 CSNK2B YIPF3 INSYN2A RHOU FKBP2 RPS10 CTSZ CCDC71 PIAS4 RGS2 LRP10 SP1 TAOK3 POLR1C HVCN1 IQCE TRIM27 ABI3 ACOT1 RPLP1 TNFRSF21 SLC35H1 IGSF8 NCKAP5L TICAM1 DOK1 CAPZB TMEM86A SPAG7 AKNA COPS2 LAMTOR4 CCDC86 KHK MVB12B SET ENPP4 FAU SNX18 MPDU1 BAIAP2L1 SLC35E1 MRPL43 WDR46 NFKBIA CMC2 TFEB CAND2 SERBP1 DOHH SLC15A3 MRPS7 RPS28 EIF5A HINT2 SFN CDC34 PTCD2 SMARCD2 SLC68A1 CFL1 ATP1A3 PBXIP1 FRAT1 PURB ZBTB7B ZBTB22 PSMB7 RPS14 TCF7L2 PPTC7 SHMT2 VPS18 GSTO1 MRPL17 UBE2M CHD8 COG8 POU2F2 VDAC1 SCAF1 PELI1 FRG1 CTDSP1 EXOSC5 CELF2 PRTN3 CDC42EP2 SEL1L HMGA1 CORO1A H2AC6 EIF2S2 FAM217B TNRC6B ARL6IP5 PSMB8 CAMK1 CHMP2A RPL13 CCNT1 HNRNPAB PDP2 RHOG GPR35 LARP1 SLC35E2B WDR89 SSH2 TOP1 NOP9 B4GALNT1 PPCS RPS23 CD84 RACK1 YBX3 FGR PTPN1 NACC1 ACSF3 KLHL25 HARBI1 THAP11 COQ8B RPL38 TOMM40 TACC3 PRMT5 SORT1 ASPNAT DDX52 MBD1 MVD PTPN6 HDGF FRRS1 MTA3 POLR1G BCKDHA MUL1 CASZ1 CORO1B PPT1 TGS1 TMED5 EIF6 SLC44A2 NCOR2 ARL11 SCNM1 FZR1 TBL1XR1 RPL41 FIS1 GNGT2 RPL32 CAMK2D H2AC20 H2AC12 PNPO SP140 RIN3 LTBR NXN GGTA1 ISG15 ORAI1 UBA1 RPL8 REXO2 PHB2 CAMK1D ASXL2 BTK IPO5 RPL18 MTDH PMM2 PTK2B PPP1R11 BRPF1 TTC1 TIPE2 BSG ABHD15 MOB4 RASSF7 MTUS1 YWHAB GDI2 OS9 UBN2 GTPBP1 CMTM7 PHB1 DDX24 RBM47 DHRS11 SPI1 GGCX PUM2 CCR1 CD300A TTC28 DRG1 HCK NOS1AP H4C3 GATB BCR SNX20 PTGS1 NFAM1 NCLN C1RL HIPK2 ITPR2 PABPC1 EXOC8 RAB19 RPL12 POLR1A SFXN1 RBMX MTERF4 FURIN PLCG2 EIF2B2
